Paper: PMC4367882
Gene lists read by software from the paper's tables and supplementary files (Rummagene). Names were converted to human gene symbols, whatever the organism studied; row order is not kept.

Column: 12864_2014_Article_6949.nxml--Gene_symbol
Caption: The exomes of all four family members were analyzed as above. In total, **3**  Candidate variants for Family 3PLEKHN1MEGF6TMEM51WLS;mir-1262IRF2BP2KIF26BCNRIP1MRPL35SEMA4CEIF5BGCC2ACOXLGIGYF2; KCNJ13GAL3ST2
Genes (12): ACOXL, CNRIP1, EIF5B, GAL3ST2, GCC2, IRF2BP2, KIF26B, MEGF6, MRPL35, PLEKHN1, SEMA4C, TMEM51
